Source: Rummagene, which extracts columns of genes from supplementary tables. Genes are given as human symbols even where the study used another organism, and not in the table's order.

Genes (146): ABAT, ABCA1, ABCC3, ABCD1, ACADM, ACP5, ACSL1, ACTG1, ACTN4, ACVR1B, ACVRL1, ADAM8, ADAMDEC1, ADAMTS1, ADAP2, ADH1A, ADIPOQ, AFF3, AGTRAP, AIF1, ANLN, AOC1, APOL1, ARHGAP15, ATM, AZGP1, BANK1, BATF3, BCL6, BIRC3, BIRC5, BMP1, C1QA, C3, C3AR1, C5AR1, CA4, CASP5, CCL2, CCL22, CCL4, CCL5, CD160, CD19, CD1A, CD2, CD22, CD27, CD274, CD28, CD3D, CD3E, CD53, CD68, CD72, CD79A, CD8A, CD8B, CD96, CDH5, CDKN3, CEP78, CLC, CMA1, COL1A1, CORO1A, CPA3, CREB1, CTLA4, CTSS, CXCL1, CXCL10, CXCL13, CXCL9, CYP27A1, CYTH4, DAB2, DACH1, DUSP2, EEF1A1, FASLG, FCN1, FPR1, GBP1, GIMAP4, GZMB, HAMP, HLA-A, HLA-DMA, HLA-DPA1, HLA-DPB1, HLA-E, HLA-G, IFI27, IFI44, IFIT3, IFNA10, IFNAR2, IFNG, IGLL1, IGSF6, IL10RA, IL11, IL13, IL2RG, IL7R, JAK3, JAML, KIR2DL1, LILRB4, MAP3K10, MMP12, MMP3, MMP9, NCOR2, PARP4, PDCD1, PLEK, PRF1, RAF1, RSAD2, RUNX2, SEL1L3, SHFL, SIGLEC9, SLAMF6, SLC22A3, SLC35D2, SPTBN2, SRPX, STAT1, TAP1, TMEM176B, TNFRSF10B, TNFRSF11B, TNFRSF17, TREM1, TYROBP, UQCRB, WARS1, WIPF1, ZAP70, ZBTB16, ZNF532, ZNF831, ZNRF2
Column: Table_2.xlsx-Table_S1-Unnamed_1
Caption: absolute enrichment degree in each sample. More detailed marked gene sets are listed in **Supplementary Table S2**  | 184 immune cell signatures and their corresponding genes  Click here for additional data file

Genes (138): ACTN1, ACVR1C, ADCY9, ADD3, ADM, ADORA3, AIF1, ALCAM, ALDH9A1, ALPK1, ANK1, ANXA5, APBB1IP, APLN, APOE, APOH, APOL6, AQP3, AQP9, ASPM, AXL, B2M, BANK1, BLK, BMP10, BST2, BTLA, C5, CASP3, CCL19, CCL2, CCL3, CCL4, CCNA2, CCNB1, CCR5, CD14, CD19, CD1B, CD1C, CD274, CD3D, CD3E, CD3G, CD4, CD52, CD68, CD74, CD79B, CDA, CDC25C, CEACAM3, CEBPA, CLEC14A, CLIC5, COL2A1, COL3A1, CPA3, CSF1R, CSF2, CSRP3, CST7, CXCL10, CXCL11, CXCL8, CYBB, EEF1B2, EMP3, ENTPD5, EOMES, FCGR3B, FN1, FOXP3, GBP1, GIMAP5, GNLY, GPR183, GRB2, GRIN1, HLA-A, HLA-B, HLA-DMB, HLA-DRA, HLA-G, IDO1, IFI44L, IFNA13, IFNGR1, IGFBP6, IGH, IL10RB, IL12A, IL12B, IL13RA2, IL18BP, IL2, IL2RG, IRF1, ITGA4, KIR2DL1, KIR2DL2, KLRK1, LAMP3, LCK, LILRB2, LSM3, MARCKSL1, MNDA, MS4A1, MS4A6A, MX1, NCF2, NCF4, NCOR2, NDC80, OAS3, PI3, POU2AF1, PRF1, RHOA, RHOH, SASH3, SESTD1, SIGLEC7, SLAMF7, SLCO2B1, SLPI, STAT1, TNFRSF10C, TNFRSF13B, TNFSF10, TPSAB1, TSPAN32, WDFY4, WWP1, ZAP70, ZNF207, ZNF44
Column: Table_2.xlsx-Table_S1-Unnamed_2

Genes (143): ACP5, ACVR1, ACVR2A, ADGRE1, ADM2, ALDH3A2, AOAH, APOD, AQP9, ARHGAP15, ASGR1, ATP6V1A, AURKA, BATF2, BCL2, BCL6B, BLK, BMI1, BMP15, BMPR1B, BST1, BTN3A3, C1QA, CA2, CALR, CAMP, CASQ1, CCL18, CCL3, CCL4, CCL5, CCL8, CCR1, CCR7, CCRL2, CD19, CD1A, CD1D, CD1E, CD22, CD33, CD37, CD3D, CD3G, CD48, CD74, CD79A, CD86, CD8A, CDH3, CDKN3, CENPF, CKAP2, CMKLR1, CMTM6, CNR1, COL6A1, CPA3, CPM, CSF1R, CXCL10, CXCL2, CXCR1, EEF1D, ENG, ENPP2, F13A1, FCGBP, FFAR2, FGD2, FGFBP2, FOSB, FOSL1, FPR3, FUT3, FUT4, GIMAP6, GNLY, GZMK, HLA-B, HLA-C, HLA-DOA, HLA-DPB1, HLA-DQA1, HLA-DRB1, HLA-E, HLA-F, HPGDS, IDO1, IFI44, IFIH1, IFIT1, IFNA14, IFNGR2, IGF2R, IGLL5, IL10RA, IL11RA, IL12B, IL2RB, ISG15, JAK2, KIR2DL3, L1CAM, LAIR1, LDB2, LRRC25, LRRC40, LTB, LY9, LYN, MMP9, MNDA, MS4A1, NCOR2, PIM2, POU2AF1, QTRT1, RAC2, RGS4, RIGI, RNASE6, RNASEH2A, S100A8, SASH3, SEMA4D, SP110, STAT1, STAT4, STAT5A, STAT6, TAP1, TBX21, TCEA2, TNFRSF10D, TNFSF11, UBASH3A, VSIR, WAS, WNT10B, XAF1, ZNF154, ZNF414
Column: Table_2.xlsx-Table_S1-Unnamed_3

Genes (145): ACP5, ACVR2B, ACVRL1, AGRP, AIF1, ALOX15, APP, ARHGAP25, ARRB2, ASGR2, AURKB, B2M, BASP1, BCL2A1, BCL2L1, BMP2, BMP6, BST2, BTLA, C1QB, CALD1, CANX, CCL1, CCL4, CCL5, CCL8, CCR10, CCR7, CD14, CD2, CD200, CD247, CD274, CD36, CD37, CD3D, CD3G, CD40, CD5, CD55, CD74, CD79A, CD8A, CENPA, CLCN5, CLEC10A, CLEC4E, CLEC9A, CLIC2, CNR2, COL6A2, CSRP2, CTSG, CTSS, CXCL11, CXCL13, CXCL9, CXCR2, DST, DUSP2, ECSCR, EEF1G, FCAR, FCER1G, FCGR2A, GAS2, GATA3, GIMAP8, GIPR, GNLY, GPR65, GZMB, HAL, HLA-B, HLA-C, HLA-DOB, HLA-DQA1, HLA-DRB1, HLA-DRB5, HLA-E, HSPA4, IDO1, IFI6, IFIT1, IFNA16, IFNG, IGH, IGL, IL12B, IL13, IL13RA1, IL2RB, ISG15, ITGAX, JCHAIN, KIR2DL4, KIR2DS1, KLF5, KYNU, LAMB1, LAMP3, LAPTM5, LILRB1, LIPA, LTB, LY9, MS4A1, MZB1, NCKAP1L, NTN3, OCLN, PARP12, PAX5, PIM2, PLA2G7, PRF1, PRG2, PSMB9, RPS28, RSAD2, S100A12, S100B, SEMA3G, SERPINE1, SHC1, SIDT2, SIGLEC5, SIGLEC6, SLC7A7, SLC9A7, SP100, STK17A, SYK, TAP1, TIPIN, TNFRSF11A, TNFRSF17, TNFRSF1B, TNFSF12, TRAT1, UBD, VIPR1, VNN2, ZCCHC7, ZNF384
Column: Table_2.xlsx-Table_S1-Unnamed_4

Genes (143): ACVRL1, ADAM8, ADRB2, AGT, AMPD2, ARHGAP12, ARHGAP9, ATP6V1B2, ATP8B4, BCL6, BIRC5, BMP3, BMX, BTK, C1QB, C1QC, CACNA2D2, CAPN6, CCL11, CCL7, CCL8, CCR3, CCR6, CD1A, CD2, CD22, CD247, CD27, CD300LF, CD33, CD37, CD3E, CD4, CD6, CD63, CD68, CD79A, CD8A, CDC5L, CDK5, CEACAM3, CIDEA, CLIC2, CR2, CRYBB1, CSF1, CSF2RB, CXCL10, CXCL13, CXCL9, CXCR1, CXCR2, CYP27A1, CYP4F3, DAPK1, DARS1, DCN, DDX60, DPP4, EBI3, EGR3, EIF3D, ETS1, FCER1A, FCGR2B, FCGR3B, FLT3, FLT3LG, FPR1, GIMAP7, GIPC1, GPX1, GZMA, HDAC9, HDC, HLA-DMA, HLA-DMB, HLA-DPA1, HLA-DRB1, HLA-F, HLA-G, ICAM2, IFI27, IFIT3, IFIT5, IFNA17, IGK, IL10RA, IL12RB1, IL15, IL1B, IL2RB, IL4, IL5RA, JAK2, JAML, KIR2DL5A, KIR2DS5, KIR3DL1, KLRC3, LAX1, LCP2, LILRB3, LRP1, LTB, MNDA, MX1, MYCT1, MYH2, NCF2, NUGGC, PLA2G7, POU2AF1, PPBP, PRF1, REL, RFX7, RPN1, RSAD2, SAMSN1, SF3A1, SHFL, SLAMF1, SLC25A37, SMC2, SOS1, SP140, SPARC, SPP1, TAP2, TBX21, TIGIT, TIPE2, TNF, TNFRSF12A, TNFSF13, TYK2, UPP1, USP51, VCAM1, XCL2, XYLT1, ZNF124
Column: Table_2.xlsx-Table_S1-Unnamed_5

Genes (142): ADCYAP1R1, AGER, AMBN, AMHR2, AMT, ARHGAP30, ARHGEF3, BCL2A1, BIN2, BIRC3, BLNK, BMP4, BUB1, C1QC, C3AR1, C5AR1, CCL13, CCL18, CCL5, CCR4, CCR7, CD180, CD1B, CD1C, CD1D, CD2, CD24, CD27, CD33, CD38, CD3D, CD3G, CD4, CD69, CD7, CD86, CD8A, CDH2, CDH5, CENPE, CHI3L1, COL4A1, CSNK2A2, CXCL10, CXCR2, DHFR, EIF3E, EIF4A1, EPSTI1, EXOC7, EZH2, FABP1, FCGR3A, FCGR3B, FCN1, FCRL2, FGF2, FGF7, FN1, GABARAP, GIMAP1, GIMAP5, GNLY, GPX3, GRB2, GREM1, GZMB, GZMM, HLA-DMA, HLA-DPA1, HLA-DPB1, HLA-DRB4, HLA-F, HPGDS, IARS1, IDH3A, IFI44, IFI44L, IFIT2, IFNA2, IGLL1, IL12RB1, IL12RB2, IL16, IL17A, IL2RB, IL4R, IRAG2, IRF1, IRF8, ITGAL, ITIH2, JCHAIN, JUNB, KIR2DS1, KIR3DL1, KIR3DS1, KLRB1, KLRC4, KLRG1, LAMP3, LCK, LILRA6, LTB, MMP12, MS4A1, MS4A6A, MX1, MYC, MZB1, NCF2, NOTCH3, OAS1, P2RY14, POU2AF1, RASSF4, REG3G, RHOJ, RNASE6, RSAD2, SAMSN1, SAT1, SELL, SIGLEC10, STXBP2, TAGLN, TAPBP, TBX21, TCL1A, TIFAB, TMC8, TNFAIP6, TNFRSF13B, TNFSF13B, TXK, TXNIP, USP6NL, WFDC10B, WIPF1, XCL2, XRCC6, ZEB2
Column: Table_2.xlsx-Table_S1-Unnamed_6

Genes (142): ABCB1, ACP5, ADAP2, ADIPOR1, AIF1, AKT1, AMELX, ARL1, ATP6V0A1, B2M, BMP5, BMPR1A, BTK, BUB1B, C1orf54, C3AR1, CAPG, CCL14, CCL19, CCL2, CCL5, CCR5, CCR7, CD19, CD1C, CD1E, CD2, CD247, CD38, CD47, CD79A, CD79B, CD8A, CD8B, CD93, CDK4, CEBPD, CEP19, CETN3, CFL1, CLEC14A, CMPK2, CPSF2, CSF2RA, CST7, CSTA, CTLA4, CTSG, CTSW, CXCL11, CXCL13, CXCL14, CXCR6, CYLD, DUSP6, EIF3F, ENPP1, FABP5, FCMR, FKBP4, FTL, GNLY, GPD1, GZMH, HAL, HAPLN1, HLA-A, HLA-DMB, HLA-DOA, HLA-DPB1, HLA-DRB3, HLA-F, HSBP1, ICOS, IFI44L, IFI6, IFIT1, IFNA21, IGF1, IGSF6, IL12RB2, IL13RA1, IL17A, IL2RG, IL4R, IL9, IRF9, ITGA4, ITK, JAK1, JCHAIN, KIR2DL1, KIR2DS2, KIR3DL2, KIT, KLRC1, KLRD1, LAMP3, LRRC32, LTB, LYVE1, MAK, MEI1, MMP9, MNDA, MS4A2, NCR1, NEFL, NKG7, NUP85, OAS2, OSCAR, PAMR1, PDE6C, PRKCA, PSMB8, PSMC4, QPCT, RAD51AP1, SELL, SH2D1A, SIGLEC14, SLAMF8, SLC4A3, STAP1, STAT5B, TBC1D10C, TFEC, TGFB1, THEMIS, TLR2, TLR8, TNFAIP6, TNFAIP8, TNFRSF13C, TNFSF10, TNFSF14, TSPAN14, VAV3, VWF, WEE1, ZCCHC2
Column: Table_2.xlsx-Table_S1-Unnamed_7

Genes (136): ADIPOR2, ADRB2, ALDH1A1, AMH, AQP9, ATIC, AXIN2, B3GALT2, BANK1, BCL2A1, BMP6, BMPR1B, C1QA, C1orf162, CCL21, CCL28, CCR6, CCR7, CD1D, CD22, CD247, CD36, CD3D, CD4, CD48, CD53, CD72, CD79B, CEACAM8, CEP57, CFLAR, CLEC4A, CMPK2, COL17A1, COX6C, CR2, CSE1L, CSTB, CTBS, CTSC, CTSD, CTSZ, CXCL10, CXCL13, CXCL16, DIPK2B, DOCK2, EIF3G, FES, FLNC, FLT3LG, FPR1, FYN, GATA3, GLUD1, GPNMB, GPR18, GPR65, GZMA, GZMK, HCK, HDC, HLA-A, HLA-DMA, HLA-DPA1, HLA-DQA1, HLA-DRA, HRAS, HSPA6, IFI44, IFIT3, IFNA4, IFNG, IGL, IL10RB, IL13RA2, IL17B, IL2RB, IL3RA, IL7R, IRS1, ISG15, ITGAL, ITK, JCHAIN, KCNJ15, KIF11, KIR2DL1, KIR2DL3, KIR2DS3, KLRB1, KNL1, LAMP3, LCK, LYN, MAPK14, MERTK, MRC1, MS4A1, MX1, NCOR2, NR4A3, P2RY10, PARPBP, PDGFRL, PLK4, PMCH, PRF1, PSMB9, PTGDR, PTPRC, RIGI, RNASE6, RPL37A, S100A12, SELL, SLAMF6, SLCO3A1, SMO, SORL1, TAGLN, TESPA1, TFEC, TGFB1I1, TIE1, TNFRSF14, TNFRSF17, TNFSF15, TSEN54, UBR5, USP18, VAV1, WDR83OS, XCR1, YWHAZ, ZNF3
Column: Table_2.xlsx-Table_S1-Unnamed_8

Genes (132): ADRB1, ALDOB, ANAPC15, ANGPTL5, AOX1, BBC3, BHLHE41, BMP7, BMPR2, C1QB, C3AR1, C5AR1, CAPZA1, CCL13, CCL15, CCL19, CCL2, CCL27, CCL5, CCNA2, CCR7, CCR9, CD1E, CD37, CD48, CD53, CD7, CD74, CD8A, CEP85L, COX7B, CSF3R, CTSD, CXCL10, CXCL3, CXCL9, DAXX, DDX60, DYNC2I2, EDN1, EIF3H, EMILIN2, EVI2B, EXOSC9, FCMR, FCRLA, FOSB, FPR1, GM2A, GNAI1, GNG7, GNLY, GPR65, GZMH, GZMK, HIVEP2, HLA-DPA1, HLA-DPB1, HLA-DQA1, HLA-DQA2, HLA-DQB1, HLA-DRA, HMGN2, ICOS, IDO1, IFI6, IFIT3, IFNA5, IGL, IL12A, IL15RA, IL17C, IL2RB, IL2RG, IL4R, IRF1, ITGA2B, ITGA9, ITGAM, ITK, KDR, KIR2DL2, KIR2DS4, KIR2DS5, KLRB1, LAMC1, LAT, LCK, LILRB4, LTB, MEGF9, MMP19, MRC1, MYO1F, NIPAL4, NKG7, NMI, NMU, OAS1, P2RX5, PAX5, PLEK, PTGDS, RBP4, RGS1, RIGI, RPL11, RSAD2, RTP4, SELL, SH2D1B, SLAMF1, SLPI, SOX5, SSX3, TAGAP, TBX21, TGFB3, TNF, TNFAIP3, TNFRSF10C, TNFRSF17, TNFSF18, TRERF1, UPP1, VAV2, XRCC6, YWHAH, ZAP70, ZBTB46, ZC3HAV1, ZCCHC2
Column: Table_2.xlsx-Table_S1-Unnamed_9

Genes (127): ADGRL4, ADRB2, AKR1B1, ANGPTL7, AOC3, ARHGAP30, BCCIP, BMP8A, C2, CAMTA1, CCL16, CCL19, CCL26, CCL4, CCL5, CCNB1, CCR3, CCR7, CCR8, CD163, CD2, CD27, CD4, CD40, CD59, CD72, CD79A, CLEC7A, CLTB, CSF3, CTSS, CXCL10, CXCL5, CXCL8, CXCR2, CYP27B1, DEPDC5, DHX58, DPYD, DYRK2, EIF3K, ELANE, ESAM, FCN1, FCRL5, FPR2, FYN, GABRQ, GNLY, GSS, GSTA4, GUSB, GZMA, GZMB, GZMH, HERC6, HLA-DMA, HLA-DOB, HLA-DQA1, HLA-DQB1, HLA-DRB5, ICOS, IFI16, IFI27, IFI35, IFIT2, IFNA6, IGLL5, IL17D, IL2RA, IL2RB, ITGB8, ITK, JAK1, JUN, KIF2C, KIR2DL3, KIR3DL1, KLRB1, KLRC1, LCK, LCP2, LGALS1, LST1, LY86, MAL, MAP2K6, MBP, MC5R, MECOM, MGAM, MS4A7, MX1, MX2, MYCL, NOS2, NTN3, NUCB2, OAS2, PIM2, PLAC8, PPM1A, PRDM13, PRRG3, PSAP, PTGIR, PTGS1, PTGS2, RAC1, RPP40, SAMSN1, SELL, SLA2, SLC25A37, SRGN, STAT1, STAT5A, TBC1D10C, TGFBI, TGFBR1, TNFRSF18, TNFSF4, TRB, TREM2, WDR11, WEE1, YPEL2
Column: Table_2.xlsx-Table_S1-Unnamed_10

Genes (121): ABO, AGTR1, AKR7A3, ALOX5AP, ANKRD28, APLN, BCL6, BMP8B, C3AR1, CCL17, CCL21, CCL25, CCL3L1, CCL4, CCL5, CCNB2, CCR9, CD2, CD200, CD27, CD3E, CD5, CD68, CD79A, CD79B, CD8A, CREB5, CSF3R, CST7, CTSG, CTSK, CXCL10, CXCL11, DENND5A, DTX3L, EMCN, ERBB3, FAU, FCER1A, FCGBP, FCMR, FCRL2, FES, FPR3, FZD2, GATA2, GZMH, GZMK, HELLS, HIF3A, HLA-C, HLA-DMB, HLA-DOA, HLA-DQA2, HLA-DQB2, HVCN1, IFI27, IFI44L, IFIT1, IFNA7, IGH, IL17F, IL17RA, IL1RN, IL7R, IRF8, ITGA5, ITGB1, KIR2DL4, KIR3DL2, KLRK1, KYNU, LCK, LMNB1, LPL, LST1, LTB, LTK, MAFB, MAPK3, MMP15, NKG7, OAS1, OAS3, OBSL1, P2RY14, PASK, PMAIP1, PTGER2, PTPRB, RAB1A, RAC2, RALB, RASSF4, RER1, RFX7, RIGI, RNASE3, RPS6KB1, SIGLEC1, SIK1, SIT1, SLC15A3, SP140, SPN, SPOCK2, SRGN, STAT5B, STEAP4, TAL1, TGFBR1, TGFBR2, TMSB15A, TNFRSF19, TNFSF8, TRAT1, TYK2, UQCR10, VPS53, XPC, ZAP70
Column: Table_2.xlsx-Table_S1-Unnamed_11

Genes (127): AGTR2, AIMP2, AMPD1, AREG, BCL11B, BCL2A1, BCL2L14, BRCA2, C1orf21, C5AR1, CCL18, CCL20, CCL24, CCL4, CCL5, CCN5, CCNE2, CCR7, CD14, CD27, CD38, CD3D, CD69, CD70, CD79B, CD83, CD8B, CFP, CHST15, CLEC10A, CORO1A, CSF2RB, CTSW, CXCL13, CXCL8, CXCL9, DMBT1, DUSP2, DYSF, EAF2, EPSTI1, ESAM, FABP4, FCGR1A, FCMR, FCRL1, FCRLA, FGR, FLI1, GBP7, GDF1, GMPR, GPR171, GPR27, GZMH, HERC6, HLA-DMA, HLA-DOA, HLA-DOB, HLA-DRA, HLA-DRB1, IFNA8, IL17C, IL17RB, IL18, IL21R, IL2RB, IL2RG, ITGB2, ITK, JCHAIN, JUN, KIR2DL5A, KIR3DL3, KLRC1, LAIR2, LAMP2, LAX1, LCP2, LY86, MS4A2, MSN, MX2, MZB1, NCAM1, NFKBIA, NID1, NKG7, NTRK1, OAS1, OAS2, P2RX5, PBX4, PLA2G7, PRF1, PRTN3, PTPRC, RAC3, RACK1, RNASE2, S100A4, S100A8, SEC14L1, SELL, SH2D1A, SIRPG, SLA, SLC2A5, SP140, SPARCL1, SPI1, ST3GAL6, ST8SIA4, STAB1, TACSTD2, TAGAP, TAS2R5, TECPR2, TGFBR3, TGIF1, TLR9, TNFRSF1A, TNFSF9, TRA, UBE2C, UQCRB, VPS28
Column: Table_2.xlsx-Table_S1-Unnamed_12

Genes (115): ADIPOQ, AICDA, AIM2, AMHR2, AMPD3, AQP9, ARID3A, BEND4, BRIP1, C1S, CCL19, CCL23, CCL4, CCL4L1, CCL5, CCR1, CCRL2, CD151, CD180, CD247, CD28, CD69, CD74, CD79A, CD86, CDC20, CFLAR, CHEK1, CLEC7A, CR2, CST7, CTSS, CXCL10, CXCL5, CYBB, EBI3, EMCN, ESM1, FBXO6, FCER2, FCRL1, FN1, GDF10, GNS, GPRC5C, HDC, HK3, HLA-DOB, HLA-DPA1, HLA-DQB1, HLA-DRB1, IFI6, IFIT3, IFNB1, IGK, IGL, IL17RC, IL18, IL19, IL23A, IRF1, IRF8, JAK1, JCHAIN, KLRC1, KLRC2, KLRK1, LAMP2, LAT, LCK, LSP1, MANF, MARCO, MATN1, MPL, MYB, NACA, OAS2, OAS3, OASL, OGT, PDE4B, PIK3CD, PLAU, PLCL2, PLTP, PPP3CA, PRDX1, RARA, RIPOR2, RRP12, S100A10, S100A12, S100A9, SELL, SGCE, SH2D1A, SIRPG, SLAMF7, SLC6A4, SNX20, THBS1, TIMP1, TLE3, TLR2, TLR7, TMBIM6, TNFAIP2, TNFRSF17, TNFRSF1B, TOB1, VPREB3, WIPF1, ZAP70, ZC3H15
Column: Table_2.xlsx-Table_S1-Unnamed_13

Genes (120): ACAP1, ADAMTS3, AGFG2, ANGPT1, APOBEC3G, APOE, APOL3, BIN1, C3AR1, CCL2, CCL22, CCL4, CCL5, CCR7, CCRL2, CD2, CD27, CD37, CD38, CD3D, CD52, CD69, CD8A, CD8B, CDC6, CDNF, CLC, CLEC10A, CMKLR1, COL16A1, CREB1, CXCL11, CXCL8, CXCR3, CXCR4, CYBB, DAPK2, DDX55, DSC3, EBF1, FAM124B, FCGR2B, FCGR2C, FCMR, FCRL3, FCRL4, FUCA1, GBP1, GDF11, GRN, HERC5, HLA-DMA, HLA-DOB, HLA-DPB1, HLA-DQA1, HLA-DRB5, HNMT, HOXA1, IFIT3, IFNE, IFT80, IL17RD, IL1A, IL2RB, IL6ST, IPCEF1, IRAG2, ITK, JAK3, KLRC2, KLRC3, KLRF1, LAPTM5, LAT, LPXN, LTB, LY86, MAPK7, MICB, MMP25, NKG7, OFD1, OSBP2, PDCD1, PFDN5, PLA2G4A, PLIN1, PNOC, PPP3CB, PRC1, PRSS23, RDX, ROBO4, RPL23, SCG2, SCML4, SEMA3F, SIGLEC1, SLAMF6, SLC15A3, SLCO2B1, SMAD4, SP140, TBX21, TGIF2, THEMIS, TMEM119, TNFRSF10C, TNFRSF1B, TNFRSF21, TNFSF14, TNIK, TREM1, TXNDC5, UPK3A, UVRAG, VTA1, WASHC4, ZNF362, ZWINT
Column: Table_2.xlsx-Table_S1-Unnamed_14

Genes (114): ADAMDEC1, ADH1B, ANG, ANGPT4, ARTN, BCL11B, BIRC3, C1QB, C1S, C1orf54, C5AR1, CCL17, CCL20, CCL21, CCN2, CD160, CD163, CD247, CD3E, CD3G, CD53, CD69, CD8A, CD8B, CDCA2, CHRM3, CORO1A, CSNK2A1, CTSB, CX3CR1, CXCL11, CXCL6, CXCR5, DAZAP2, DOCK2, ELANE, ENG, EXO1, EXOSC8, FAXDC2, FCN1, FKBP9, FPR1, FUT5, GBP4, GBP6, GDF15, GLDC, GNLY, GZMH, HCK, HECW2, HLA-DOA, HLA-DQA1, HRH1, IFI44L, IFNG, IL17RE, IL18BP, IL1B, IL4R, KLRC3, KLRC4, KLRK1, KRT86, LAT, LGMN, MAGED1, MAN1A1, MS4A1, NCOA4, NDUFB9, NIBAN3, OIP5, PGGHG, PKD2L2, PORCN, PPP1R16B, PPP3CC, PRF1, PRKCB, PSME1, RAB27B, RGS1, RHOQ, RIPOR2, RNASE6, RPL10, RPS6KA2, RPS7, RSAD2, SAMD3, SAMD9, SDCBP, SIGLEC8, SIK1, SKAP1, SLAMF1, SLC18A2, SLC7A7, STAB1, STEAP4, TAGAP, TEC, TMEM37, TNFRSF25, TNFRSF6B, TNFSF8, TNIP2, TSPAN32, UBA52, USP6NL, VSIG4, ZAP70
Column: Table_2.xlsx-Table_S1-Unnamed_15

Genes (111): ADAM12, ADAMDEC1, ADAMTSL2, AIM2, ALDH1A2, ANGPT2, ANGPTL1, AVP, BANK1, BCL2A1, BTNL8, CAMLG, CCDC69, CCL20, CCL21, CCL5, CCR7, CD247, CD300A, CD3G, CD4, CD6, CD79A, CDCA3, CENPO, CLEC5A, CNR2, COL4A4, CRABP1, CTLA4, CTNNB1, CTSE, CXCL1, CXCL9, CXCR3, DAPP1, EEF2, EGR2, ELANE, ETV5, EVI2B, EVI5, EYA4, FCGR1A, FCRL1, FHL1, GBP3, GDF2, GLT1D1, GPR137B, GPSM3, GSTZ1, GZMB, HCK, HELZ2, HERC6, HHIP, HLA-DOB, HLA-DQB1, HMOX1, IFI44, IFITM1, IFNK, IGK, IL18R1, IL38, KIR2DS2, KLRD1, KLRG1, LONRF3, MAP2K1, MNDA, MPZL1, NCK1, NIBAN3, NTN3, PDCD1, PDIA4, PILRA, PKM, PQBP1, PTPRCAP, RIGI, RNASE2, RNASE6, RPL10L, RPS9, S1PR4, SELL, SIGLEC5, SLA, SLA2, SLAMF8, SPIB, SPP1, STAP1, STAT4, TCF7, TEK, TFEC, TGFA, TNFRSF25, TNFRSF4, TRAT1, TREM2, TRIB2, TYRO3, UROS, USP9Y, VAMP8, ZNF165
Column: Table_2.xlsx-Table_S1-Unnamed_16

Genes (108): ADAMTS12, ADGRE3, ADGRG3, AHCYL1, ANGPTL2, ANK1, APOBEC3A, ARHGAP15, AZU1, CAVIN2, CBX1, CCL1, CCL13, CCL19, CCL22, CCL4L1, CCL5, CCND2, CCR5, CD19, CD2, CD274, CD3E, CD4, CD48, CD79B, CD8B, CDC7, CDCA5, CFP, CLEC7A, CTSL, CTSW, CXCL12, CXCR4, CYCS, DAB1, DDX60, DYNLL1, ECT2, EGR2, EML6, EVI2B, F3, FCRL2, FOS, FOSB, FOXP3, GDF3, GMFG, GNLY, GPR183, GRB2, HCK, HERC5, HLA-DPA1, HLA-DQB2, IFIT1, IFNW1, IKZF1, IL18RAP, IL1B, IL36RN, ITK, KDR, KIAA0930, KNTC1, LEP, LRRK2, LTA, MMP2, MMP9, NCF1, NCK2, PARVG, PDCD1, PECAM1, PIK3IP1, PNO1, PPP3R1, PRF1, PTPN6, PTPRC, PYHIN1, RAE1, RPL11, RPS24, S1PR1, SAMSN1, SBK1, SEL1L3, SERTAD2, SIGLEC9, SIRPG, SIT1, SPAG4, STAP1, STX4, TCL1A, THBD, TMA7, TNFAIP3, TNFRSF11A, TNFRSF6B, TRIB2, UBE2J1, USP6NL, VNN2
Column: Table_2.xlsx-Table_S1-Unnamed_17

Genes (108): A2M, ADAMDEC1, ADCY7, ADGRE3, AHSA1, AIF1, ANGPTL3, AOAH, APOBEC3G, ARHGAP25, BAK1, BCL2A1, BDNF, C1orf21, CCL13, CCL14, CCL18, CCL23, CCNA1, CCNG2, CD27, CD34, CD37, CD3D, CD52, CD68, CD79A, CDCA7, CLIC2, COX7A2L, CTSS, CXCL1, CXCL13, CXCR5, EIF4EBP1, EMP1, FABP4, FCER1A, FCRL3, FCRLA, FOXP3, GBP1, GBP2, GDF5, GNPTAB, GPR18, GZMA, GZMH, HCK, HELZ2, HERC6, HLA-DPB1, HLA-DRA, IFITM2, IGL, IL17RC, IL1R1, IL36A, IL4R, INKA2, INPP5F, ISG15, ITK, JCHAIN, KLHL21, KLRF1, LILRA6, LIME1, LTB, MMRN1, NPL, NRP1, NRP2, PELO, PNPLA6, PPBP, PPP3R2, PSAT1, PTGES2, PTPN11, PTPRCAP, RASGRP3, RIPOR2, RNASE2, RPL12, RPS6, RTP4, RUBCNL, SAMD3, SAMSN1, SELL, SELPLG, SERPINE1, SHC1, SIGLEC7, SIRPG, SLC16A1, SPRTN, TFEC, TMC6, TNFRSF8, TOX4, TUBB6, USP24, VAV3, VCAM1, VIM, YME1L1
Column: Table_2.xlsx-Table_S1-Unnamed_18

Genes (102): ADAM28, ADGRG1, ADGRG3, ADRB2, ANGPTL4, APBA2, APOBEC3G, ATP10D, BMP1, CCL17, CCL18, CCL23, CCL24, CCNL2, CCT6B, CD19, CD2, CD37, CD3E, CD48, CD6, CD74, CD84, CDCA8, CHP2, CLEC4A, CNIH3, CXCL2, CXCR1, CXCR6, DDX17, DLC1, DOCK9, DRC2, EPHB2, EPS15, EZH2, F12, FAP, FCER1G, FCRL5, FERMT3, FGL2, FOSB, FOSL1, GDF6, HK3, HLA-DQA1, HLA-DRB1, HS2ST1, HSH2D, ICAM1, ICOS, IDO1, IFIH1, IGFBP5, IGH, IL17RA, IL1R2, IL37, IRAG2, JAM2, KLRG1, LAMP3, LILRB2, LY86, MAPK8, MMRN2, MS4A6A, MX1, NFIA, NOL11, PLA2G7, PNOC, PTGER2, PTPN7, PTPRCAP, RAB38, RGS13, RIPOR2, RPL13, RPL27, RSAD2, RUBCN, RUBCNL, SH2D1A, SH2D1B, SIGLEC10, SNURF, SPRY1, SYK, TEX264, TIAM1, TNFRSF9, TRADD, TRAT1, TREM2, TTC7A, UBA7, UHMK1, VAV1, WDR77
Column: Table_2.xlsx-Table_S1-Unnamed_19

Genes (96): ACKR3, ADAMDEC1, ADGRG1, ADRM1, AMPD1, ANGPTL6, APOBEC3A, ARHGAP10, ARHGAP15, BCL2A1, BIRC3, BMP10, BTK, CCL16, CCL22, CCL25, CCR2, CCR7, CCT5, CD247, CD27, CD274, CD302, CD40, CD6, CD69, CD86, CD8A, CDK1, CDK5R1, COL15A1, COL16A1, CXCR6, CYP27B1, ELK1, EVI2B, EXOC6, FADD, FBLN1, FCGRT, FCMR, FCRLA, FEN1, GATM, GBP1, GDF7, GPR171, HCK, HLA-DQB1, HS3ST1, ICAM2, IFI16, IFITM2, IL17F, IL18R1, IL18RAP, IL1RAP, IL36B, IRF8, KCNJ2, LGALS3BP, LILRB2, LILRB3, LRRC42, LST1, MARCKSL1, MICAL3, MOG, MYCT1, NFAT5, P2RX1, PF4, PIK3IP1, PRKCB, PROS1, PSMA6, RASGRP2, RNF128, RPL13A, RPS21, RRAGD, RSAD2, SCML4, SELPLG, SLC7A7, STAT1, TBX21, TESPA1, TIAM1, TMED2, TPK1, TSPAN9, UBE2J1, UCP2, VAV2, VNN1
Column: Table_2.xlsx-Table_S1-Unnamed_20

Genes (94): ADA2, AKAP12, ANKRD22, APLNR, APOC4, APOL3, ARRB2, BACH2, BLK, BMP15, BMP2K, BNIP3L, C1orf162, CCL15, CCL26, CD247, CD4, CD69, CD96, CDC14B, CDKN3, CLC, CLIC3, COX7B, CSF2RB, CYSLTR1, DCSTAMP, DPEP2, EFEMP1, EIF1, EPHA2, FAS, FCMR, FGF18, FOSB, FST, GABARAP, GDE1, GDF9, GLIPR1, GPR171, GPR18, GPR25, GRAP2, GZMA, HLA-DMB, HLA-DOB, HLA-DQB2, HLA-DRB3, HSPA4L, IFI35, IL2RA, IL32, IL33R, IL36G, ITGAL, KLRB1, KLRK1, KYNU, LRRC25, LTB, MINPP1, MS4A6A, MYBL1, NFATC1, NMI, NOP16, OAS3, PALMD, PARP9, PDIA3, PECAM1, PHLDA1, PRF1, RPL14, SAMD3, SAMSN1, SCIMP, SELL, SHROOM1, SIGLEC1, SIK1, SLC15A3, SPOCK2, SRA1, SUSD6, TAP1, TESPA1, TIMM13, TSPAN33, UBE2W, ULBP1, XCL1, ZAP70
Column: Table_2.xlsx-Table_S1-Unnamed_21

Genes (95): ACTR3, APOE, AR, ARHGAP25, BANK1, BMP2, BZW2, C1GALT1C1, CALCRL, CBX6, CCL13, CCL14, CCL27, CCL4, CD101, CD27, CD300A, CD69, CD79B, CD80, CD83, CDA, CDCA4, CDT1, CEACAM8, CHI3L2, CHST15, CLEC7A, CORO1A, CXCL3, CYSLTR2, CYTH1, EIF3M, FCGR2B, FCN1, FCRL2, FPR1, GDNF, GPSM1, GRB2, GZMB, GZMK, HERC6, HFE, HLA-DOB, HLA-DRA, HLA-DRB4, HSD11B1, ICOS, IFI44, IGL, IGSF6, IL17RE, IL1A, IL1RN, IL36R, IRF9, ITGB2, JAM3, KYNU, LAMP3, LILRA2, LILRA5, LST1, MAPK8, MFAP3L, NFATC2, NKG7, NR4A3, NUDT1, NUF2, OASL, PEAR1, PLEK, PML, PRRC2B, RPL15, S1PR4, SASH3, SAV1, SELL, SETD7, SIGLEC1, SPOCK2, SYK, TACC3, TCF7, TIPIN, TLR2, TNC, TPX2, TRA, TSPAN3, UAP1, ZFP36L2
Column: Table_2.xlsx-Table_S1-Unnamed_22

Genes (90): ACKR1, ADAR, ADGRE2, ADRB2, AGO4, AKNA, AKT3, ATP5F1A, AVPR1A, BMP3, BRIP1, BTK, BTN3A2, C2CD4A, CCL13, CCL26, CCL28, CCL8, CCND2, CD74, CD79B, CD86, CDK2, CENPA, CLEC3B, CMKLR1, CRTAM, CST7, CYP17A1, DEFB103A, FASLG, FCN1, FOXM1, FPR3, FRZB, GPR171, GZMK, HADH, HAPLN3, HERC5, HLA-A, HLA-DRB1, HLA-DRB5, HTR2B, IFI44L, IGLL5, IL2, IL20RA, INHA, JUP, KLRF1, KLRK1, KRT23, LIMK2, LST1, LY9, NCR1, NCR2, NDN, NFAM1, NFATC3, P2RX5, PAK1, PGF, PIK3IP1, PLAC8, PLEKHF2, PTK2B, PTRH2, PYHIN1, RASGRP1, RASGRP2, RBMS3, REPS1, RPL17, RSAD2, SAMSN1, SIRPG, SIT1, SLAMF1, SMC2, TARP, TCF7, TRB, TRIO, TRO, TYMP, UBD, VNN2, ZAP70
Column: Table_2.xlsx-Table_S1-Unnamed_23

Genes (84): AIM2, ASB2, AVPR1B, BASP1, BMP4, CAMSAP2, CARD8, CCL13, CCL18, CCL3, CCL4, CD300A, CD3E, CD4, CD52, CDKN1A, CENPE, CLEC7A, CSF1R, CST7, CTLA4, CXCL9, DDX60, DUSP2, EDNRA, EIF2B1, ELMO2, ESCO2, FPR1, GEMIN6, GIMAP4, GJB5, GPR171, GSTT2, GZMH, HEY1, HIGD1A, HK3, HLA-B, HLA-DMA, ICAM3, IFI6, IFIT2, IL20, IL20RB, IL2RB, INHBA, ISG15, ITGA3, KLRB1, KLRG1, LAT, LCK, LDB3, MMP12, NCAPH, NFATC4, NOTCH2, NSUN4, P2RY14, PAK2, PDCD6, PLVAP, PLXNA2, POLR1F, PTPRCAP, PVRIG, RHOG, RNASE6, RPL18, SH2D6, SIK1, SLC15A3, SLC25A5, SLC2A6, SPARCL1, STAG3, TACC3, TNFAIP3, TRIM22, TRIM56, VAV3, XPO6, ZCRB1
Column: Table_2.xlsx-Table_S1-Unnamed_24

Genes (85): AHNAK, ARHGAP1, AVPR2, BMP5, BTN2A2, CCL1, CCL11, CCL3L1, CCL4, CCR7, CD207, CD28, CD4, CDKN1C, CENPF, CIITA, CLEC10A, CLEC9A, CTSB, CXCR6, DBNL, DCAF12, DGKA, EDNRB, FCGR2A, FCGR2B, FCRL6, FPR3, FRAT2, FSTL1, GPT2, GZMB, HBB, HCK, HHEX, HLA-C, HLA-DPA1, HLA-DRA, HLA-DRB3, HLA-E, HRAS, IFI44L, IFIH1, IGF2, IGSF6, IL21, IL21R, IL2RA, IL2RG, IL34, ILDR1, INHBB, IRF8, ITM2A, KLRG1, KLRK1, LYZ, MGAM, MNDA, NQO2, OASL, OSBP2, PAK3, PILRA, PLSCR1, PRAME, PTPN7, PTPRB, PVRIG, QPCT, RASAL3, RGS5, RIPOR2, RNF125, RNF141, RPL18A, RTKN2, SYT1, TCF7L2, TLR2, TNFRSF10A, TOMM34, TRIM26, TTC13, VAV1
Column: Table_2.xlsx-Table_S1-Unnamed_25

Genes (85): AIF1, AQP1, ARRB2, BMP6, BMPR1A, C2CD4B, C5orf15, CCR2, CD209, CD300E, CD37, CD5, CD74, CENPL, CHST15, CLEC17A, COL3A1, CPAP, CST7, CTSS, CTSW, CYP4F3, CYTIP, DDX60, DEFB1, DUSP2, EAF2, FPR1, GPR183, GZMK, HADHB, HDC, HHEX, HLA-DMA, HLA-DMB, HLA-DQB1, HLA-DRB4, IFIT1, IL12A, IL22, IL22RA1, IL26, IL7R, INHBC, IRF1, ITK, IVNS1ABP, KANK2, KRAS, LAT, LIMA1, LRRC32, LY9, MAP4K1, MICOS10, MNDA, MOB3A, MS4A2, MYB, NCKAP1L, P2RY13, PAK4, PDAP1, PDPN, PDSS1, PGGHG, PHRF1, PIK3IP1, PLXDC2, PNOC, PSTPIP1, PTPRC, RNASE2, ROBO4, RPL19, SAMSN1, SLC15A3, SLC25A37, SYNE2, TBX21, TPD52, TRPS1, UBE2L6, VAV2, VSIG4
Column: Table_2.xlsx-Table_S1-Unnamed_26

Genes (83): ATP2A1, BACH2, BIRC3, BMP7, BMPR1B, C7, CAVIN2, CCL22, CCL3L3, CCL8, CD247, CD27, CD37, CD3G, CD69, CDH6, CEP55, CHEK1, CLC, CLEC4A, CNPY3, COX17, CST7, CYBB, DNAJC12, DOCK10, EBF1, ELF4, FCER1G, FPR2, FRMD4A, GLS2, GNG7, GZMM, HLA-DMB, HLA-DQA1, HLA-DRB5, HMGA1, IFI44L, IFIH1, IFIT2, IFNG, IL10RA, IL22RA2, IL23A, IL2RG, INHBE, IRF1, ITGA4, KIF4A, KLRF1, LAG3, LILRB2, MLST8, MMP9, MNDA, MS4A1, MS4A3, MUC4, NAMPT, NRAS, PAK6, PRAM1, PRKCB, PROK2, PTGDR2, PTPN22, PTPRCAP, RAC1, RPL21, SAMD9, SELL, SFXN3, SIGLEC14, SIGLEC7, SPOCK2, STAMBPL1, STAT4, TNS3, TRAK2, TREM1, UPP1, WDR11
Column: Table_2.xlsx-Table_S1-Unnamed_27

Genes (81): ABHD3, ABTB1, ACP5, ADAR, ADCY4, ALOX15, B2M, B3GAT1, BCCIP, BCL11B, BMP8A, BMPR2, CCL4, CD86, CHST15, CKLF, CKS1B, CYTH4, DOCK2, EGR2, ELANE, F11R, FCRL2, FGF9, FOS, FPR2, GZMK, HLA-DOA, HPCAL1, IFI16, IFI44L, IFIT3, IFNG, IGH, IL18RAP, IL23R, IL24, ITGB4, ITK, KLHL7, LAT, LCK, LEF1, LEFTY1, LILRB5, NCF4, NCOR2, NPL, P2RX5, P2RY13, PABPC1, PAK5, PLEK, PRF1, PSAP, PTPRCAP, PVRIG, RAB2B, RAC2, RAD54B, RNASE6, RNF213, RPL22, RTP4, SELL, SHANK3, SPCS3, SPOCK2, SSU72, TBX21, TCF7, TFEC, TLR2, TMPRSS3, TNFRSF18, TOP6BL, TRAK1, TRIB2, TSPAN7, TYROBP, WNT2B
Column: Table_2.xlsx-Table_S1-Unnamed_28

Genes (81): ACVRL1, ADAM9, AIF1, ASPM, ATF4, BCL11B, BCL2A1, BMP2K, BMP8B, BRD8, C1QA, C1orf54, CCL4L1, CCL8, CD180, CD19, CD1D, CIITA, CLCN6, CXCL11, DEFB103B, DEPDC1, DGKA, DOCK8, DPEP2, DPYD, FCRL2, FZR1, GBP4, GPR17, GZMA, HLA-DOB, IFIT3, IFIT5, IL1B, IL25, IL27RA, IL2RG, INPP5D, ITGB2, JAM2, JUN, KDM4C, KLRB1, LAPTM5, LAT, LCK, LEFTY2, LTC4S, MAPKAPK5, NAA16, OSBPL1A, PADI2, PAX5, PBXIP1, PLA2G2D, PLA2G7, PLCB2, PLG, PNOC, PTPRCAP, PYCARD, RAC3, RETNLB, RHOA, RIPOR2, RPL23, SHE, SIGLEC9, SKAP1, SLAMF1, SLAMF8, SLAMF9, SPEG, ST6GALNAC4, TNFRSF17, TPR, TST, UBD, WNT5B, XAF1
Column: Table_2.xlsx-Table_S1-Unnamed_29

Genes (82): ACVR2B, ADGRE2, AOAH, APLNR, APOBEC3A, APOBEC3G, ATP8B4, BLK, BTC, C3AR1, C5AR1, CARD11, CAV1, CCL17, CCL4L2, CD300LB, CD37, CD6, CD68, CD74, CDC42, CLEC4A, CLEC4C, CLIC2, CTSW, DEFA3, DEFA4, DEPDC1B, DLL4, DPEP2, DSP, DUSP2, ELMOD3, FBXO5, GPR171, GPR32, HLA-DPA1, HLA-DRA, IFI44, IFITM1, IFNLR1, IGSF6, IL13RA2, IL15, IL26, IL4R, IL7R, ITGB2, KRT80, LCK, MARCO, MDH1, MMP12, MMP25, NCR3, NMI, NODAL, PAK1, PDCD1, PHC2, PIK3R5, PLAC8, PNOC, PTPRCAP, PVRIG, RGS8, RHOG, RPL23A, RPL35, SDCBP, SIRPA, SORL1, SP140, SYNGR2, TBC1D10C, TEK, TMED8, TNFAIP6, TNFRSF17, TNFRSF4, TPP1, YBX2
Column: Table_2.xlsx-Table_S1-Unnamed_30

Genes (77): AQP9, ATAD2, ATP6V0B, BCL10, BCL11B, BDH1, C1QA, C5AR1, C5AR2, CCL5, CCR5, CD19, CD2, CD209, CD300LF, CD4, CDHR1, CHST12, CKAP2, CLEC1A, CNTNAP1, CRTAM, CTSC, CXCR6, DEFA1, DLGAP5, EVI2A, FCER1A, FCER1G, GNG11, GPR33, HCK, HLA-DPB1, HSPA1L, HSPG2, IDO1, IFITM1, IGSF6, IL18RAP, IL27, IL2RA, IL2RB, IL7R, IRAG2, IRF7, IRF8, ITK, JCHAIN, LCORL, LGALS2, MAP2K1, MX1, MYDGF, NKG7, P2RX5, PBXIP1, PHF21A, PIK3CG, POU2F2, PPP3CA, PVRIG, RNASE2, RPL24, RPL31, SERPINA1, SNRPC, SOCS3, SPIB, TBXAS1, TGFB1, TIE1, TLR7, TM4SF18, TMSB4X, TPM3, TREML4, ZNF532
Column: Table_2.xlsx-Table_S1-Unnamed_31

Genes (79): ACOT8, ARHGAP1, BST2, C3, C3AR1, CALCR, CCL7, CCR2, CCR7, CD1C, CD244, CD247, CD300A, CD38, CD3G, CLEC2D, COPS6, CXCL10, CXCR3, CXCR5, CYRIA, DONSON, EVI2B, FCGR1A, FLT3LG, FLVCR2, FMNL1, FURIN, GASK1B, GNG11, GPR65, HLA-DQA1, IFI6, IFITM3, IFNL2, IL18R1, IL2RB, INHBA, IRAG2, IRF9, ISG15, KIR2DS4, KLRD1, LAIR2, LDB2, LEF1, LST1, MALT1, MAP2K2, MAP4K1, MSRB1, MYL6B, PARVG, PDCD1LG2, PLK4, PLXNC1, PPP3CB, PTGDR2, PTGER2, PVRIG, RACGAP1, RGS1, RIPOR2, RPL27, RPS24, S1PR4, SLC7A7, SNPH, SPOCK2, STAT1, TGFB2, TLR10, TMSB10, TNFSF13B, TREML1, TRIM56, UBASH3A, VEPH1, ZFP36L2
Column: Table_2.xlsx-Table_S1-Unnamed_32

Genes (73): AIM2, APOBEC3A, BNIP3, BST2, C5, C5AR2, CALCRL, CALHM6, CCL3L3, CCL8, CD300A, CD38, CD96, CDH5, CHUK, CLIC2, CNRIP1, CORO1C, CREB3L4, CTLA4, CXCL11, DCLRE1C, DEFA6, DGKA, DGKH, DTL, FFAR2, FIS1, FLI1, GIMAP7, GPR183, GPSM2, HLA-DQA1, HLA-DQA2, IFNL3, IL18R1, IL2RG, IRF1, ISG15, ISG20, ITGB5, KLRG1, KRT6A, LTA, LTB, LY9, MAP4K1, MAPK1, MEF2C, MRPL27, NCKAP1L, NME8, NPIPB15, NUTF2, P2RX1, PLA2G7, PPP3CC, PREX1, RAET1E, RGS16, RPL27A, SIRPG, SLFN5, SNX22, TFEB, TGFB3, TGFBI, TNFSF10, TREM2, TRIM21, TTC38, VPREB3, VWF
Column: Table_2.xlsx-Table_S1-Unnamed_33

Genes (69): ABCA8, ADGRE2, ASAH1, ATP5F1B, CALCA, CCDC88A, CCL14, CCL4, CCL5, CD160, CD3G, CD69, CD8A, CFAP90, CKLF, CMA1, COTL1, CSF3R, CXCL10, DEFA5, DONSON, DST, E2F8, FCER1A, FCGR2A, FCMR, FLI1, HHEX, HLA-DQB1, IFNL1, IGFBP5, IKBKB, IL2RB, IL2RG, IL31RA, IL7R, INPPL1, ISG20, KRT6B, LAMP3, LRIG1, LSM4, LTA, MAPK3, MICA, MNDA, NCF2, NCF4, PDK1, PRAME, PSME2, RALB, RASSF2, RPL28, RYR1, SAMSN1, SERPINE1, SH2D1A, SIK1, SLCO3A1, SMCO4, STAP1, TEAD2, THEMIS2, TNFRSF21, TRAT1, USP18, ZFP36L2, ZNF423
Column: Table_2.xlsx-Table_S1-Unnamed_34

Paper: PMC8503558 (part 1 of 3)
